Paper: PMC13597192
Gene lists read by software from the paper's tables and supplementary files (Rummagene). Names were converted to human gene symbols, whatever the organism studied; row order is not kept.

Column: v1.xml-Table_4-Gene
Genes (8): APC, BRAF, CBL, CEBPA, KIT, KMT2C, NPM1, TP53
